Source: Rummagene, which extracts columns of genes from supplementary tables. Genes are given as human symbols even where the study used another organism, and not in the table's order.

Genes (9): UBE3A SHANK1 IRF6 CACNA1C FMR1 GABRB3 RELN SHANK3 CNTNAP2
Column: ijms-22-11544.nxml--Models
Caption: autism. A short list of the chosen animal models of autism is provided in **Table 1**  A short list of the chosen animal models of autismLPSPOLY (I:C)VPAPPAFMR1SHANK1SHANK3TSC1, TSC2NLGN1,2,3,4RELNCNTNAP2CACNA1CGABRB3UBE3A

Paper: PMC8583956
